Paper: PMC5058681
Gene lists read by software from the paper's tables and supplementary files (Rummagene). Names were converted to human gene symbols, whatever the organism studied; row order is not kept.

Column: oncotarget-07-30295.nxml--Gene_name
Caption: ALDRICH, Milan, Italy for candidate markers and the reference gene is reported in Table **4**  Primers used for RT-PCRTSPAN8EPCAMSPINK1COL1A2CDH1LGALS4CEACAM6B2M
Genes (15): CDH1, CEACAM5, CEACAM6, COL1A2, COL3A1, EPCAM, FN1, KRT18, KRT20, LGALS4, LUM, REG1A, SLC26A3, SPINK1, TSPAN8

Column: oncotarget-07-30295.nxml--Unnamed_0
Caption: ALDRICH, Milan, Italy for candidate markers and the reference gene is reported in Table **4**  Primers used for RT-PCRTSPAN8EPCAMSPINK1COL1A2CDH1LGALS4CEACAM6B2M
Genes (6): CDH1, CEACAM6, COL1A2, EPCAM, LGALS4, TSPAN8

Column: oncotarget-07-30295.nxml--Gene_Symbol
Caption: ALDRICH, Milan, Italy for candidate markers and the reference gene is reported in Table **4**  Primers used for RT-PCRTSPAN8EPCAMSPINK1COL1A2CDH1LGALS4CEACAM6B2M
Genes (8): B2M, CDH1, CEACAM6, COL1A2, EPCAM, LGALS4, SPINK1, TSPAN8
